Gene lists read by software from the paper's tables and supplementary files (Rummagene). Names were converted to human gene symbols, whatever the organism studied; row order is not kept.

Genes (30): ALCAM, ANGPT2, CAST, CCL21, CD14, CD177, CD40, CFP, CRP, CSTA, GUK1, HPX, IGFBP2, IKZF3, LGALS9, LILRB3, MEP1B, PF4, PPP1R15A, PRDX6, PTX3, RGS12, S100A4, SIGLEC1, SPP1, TFPI, TNFRSF1B, UBE2L3, VCAM1, VSIG4
Column: DataSheet1.pdf-0-Unnamed_1

Genes (5): ALCAM, SPP1, TNFRSF1B, VCAM1, VSIG4
Column: DataSheet1.pdf-1-Unnamed_0; DataSheet1.pdf-3-Unnamed_0

Paper: PMC12078251
